Paper: PMC8096664
Gene lists read by software from the paper's tables and supplementary files (Rummagene). Names were converted to human gene symbols, whatever the organism studied; row order is not kept.

Column: v1.xml-Table_2-Receptor_subtype
Genes (8): P2RX3, P2RX7, P2RY1, P2RY13, P2RY14, P2RY2, P2RY4, P2RY6
